Gene lists read by software from the paper's tables and supplementary files (Rummagene). Names were converted to human gene symbols, whatever the organism studied; row order is not kept.

Genes (6): GAPDH, IL10, LDHA, MRC1, PKM, SLC2A1
Column: dddt-19-6647.nxml-Table_1-Gene

Paper: PMC12327427
